Source: Rummagene, which extracts columns of genes from supplementary tables. Genes are given as human symbols even where the study used another organism, and not in the table's order.

Genes (5): RLBP1, VEGFA, TYRP1, CD81, ATP1B1
Column: 41467_2025_66766_MOESM8_ESM.xlsx-Fig_3-Unnamed_2

Paper: PMC12749988
